Paper: PMC7379855
Source: Rummagene, which extracts columns of genes from supplementary tables. Genes are given as human symbols even where the study used another organism, and not in the table's order.

Column: fgene-11-00761.nxml--Unnamed_0
Caption: mt-rRNAs, including three 2′-O-ribose methylations, six base methylations, and one pseudouridylation (Figure 1 and **Table 2**)  Mitochondrial rRNA methyltransferases, corresponding bacterial homologs, and modified RNA residuesTFB1MNSUN4TRMT2BMETTL15MRM1MRM2MRM3TRMT61B
Genes (8): METTL15, MRM1, MRM2, MRM3, NSUN4, TFB1M, TRMT2B, TRMT61B
